Paper: PMC3807784
Gene lists read by software from the paper's tables and supplementary files (Rummagene). Names were converted to human gene symbols, whatever the organism studied; row order is not kept.

Column: v1.xml-Table_1-Unnamed_0
Genes (12): CCR3, CXCR2, CXCR1, CCR2, CXCR4, CCR6, CCR5, CXCR6, CCR1, CCR4, CCR7, CCR8

Column: v1.xml-Table_2-Unnamed_0
Genes (6): CXCR4, CCR4, CCR3, CCR7, CCR5, CCR6
